Paper: PMC7548283
Source: Rummagene, which extracts columns of genes from supplementary tables. Genes are given as human symbols even where the study used another organism, and not in the table's order.

Column: 41419_2020_Article_3048.nxml--Gene_Human
Caption: (Sigma, Saint Louis, MO, USA) was used to extract total RNA. The A260/A280 values (**1**)  Real-time PCR primer sequenceGAPDHReverseHMGA1p16p21TERTMAT2ASLC25A26
Genes (6): GAPDH, HMGA1, MAT2A, SLC25A26, TCEAL1, TERT
